Paper: PMC9687619
Source: Rummagene, which extracts columns of genes from supplementary tables. Genes are given as human symbols even where the study used another organism, and not in the table's order.

Column: biomedicines-10-02943.nxml--ID
Caption: a tendency for higher expression levels (p-value ≤ 0.05) when comparing both sample groups (**Table 2**)  List of significantly regulated proteins between HFpEF vs. non-HFpEF samples. Fold change (FC) values are depicted as red (FC ≤ 0.67) or green (FC ≥ 1.5, dark green if FC ≥ 1.5). Only proteins with a p-value ≤ 0.05 were considered for analysisEIF4A2ACTG1TUBA4ANDUFA11PRXL2AAIFM1IGKV3D-20PRKACALAMA4COMTEHD1SAA1
Genes (11): PRXL2A, LAMA4, ACTG1, SAA1, EHD1, TUBA4A, COMT, PRKACA, EIF4A2, NDUFA11, AIFM1
